Paper: PMC4320069
Gene lists read by software from the paper's tables and supplementary files (Rummagene). Names were converted to human gene symbols, whatever the organism studied; row order is not kept.

Column: pone.0117873.s007.xlsx-Sheet1-Unnamed_16
Caption: first focused on the characterization of potential regulatory function for the 86 index SNPs (**S7 Table**)  Functional annotation for 86 prostate cancer risk variants.(XLSX)  Click here for additional data file
Genes (58): AFM, AR, ARMC2, BIK, CCHCR1, CLDN11, EBF2, EEFSEC, EHBP1, FARP2, FERMT2, FGF10, FGFR2, GGCX, GRHL1, HNF1B, IRX4, ITGA6, KCNJ2, KCNN3, KLF5, KLK3, KRT8, LILRA3, LMTK2, MDM4, MLPH, MMP7, MSMB, MYEOV, NKX3-1, NOTCH4, NUDT11, PDLIM5, POU5F1B, PPP1R14A, RAD23B, RAD51B, RBBP8NL, RFX6, RGS17, SALL3, SHROOM2, SIDT1, SLC22A1, SLC22A3, SQOR, TBX5, TERT, TET2, THADA, TRIM8, TUBA1C, VGLL3, VPS53, ZBTB38, ZGPAT, ZNF652

Column: pone.0117873.s003.xlsx-Sheet1-Supplemental_Table_3_Gene_list_of_genes_flanking_prostate_cancer_risk_variants_and_TCGA_alteration_frequency_in_prostate_adenocarcinomas
Caption: in the dataset, including 8 genes that were altered in >10% of the tumors (**S3 Table**)  Gene list of genes flanking prostate cancer risk variants and frequency of alterations in prostate adenocarcinomas included in TCGA dataset (n = 236).(XLSX)  Click here for additional data file
Genes (96): AFM, AR, ARMC2, ASCL2, ATP9B, BIK, BOD1, CCHCR1, CHMP2B, CLDN11, COL6A3, CXXC4, DPF1, EBF2, EEFSEC, EHBP1, FARP2, FERMT2, FGF10, FGFR2, GATA5, GGCX, GRHL1, GSPT2, HNF1B, IRX2, IRX4, ITGA6, KCNJ2, KCNN3, KLF12, KLF4, KLF5, KLK2, KLK3, KRT78, KRT8, LILRA3, LILRB2, LMTK2, LRATD2, MDM4, MLPH, MMP20, MMP7, MSMB, MYC, MYEOV, NKX3-1, NOTCH4, NUDT10, NUDT11, OPHN1, PDLIM5, PHOSPHO1, POU5F1B, PPP1R14A, PRPH, RAD23B, RAD51B, RBBP8NL, RBM19, RFX6, RGS17, SALL3, SEMA6D, SHROOM2, SIDT1, SKIL, SLC22A1, SLC22A2, SLC22A3, SLC25A37, SOX9, SP4, SP8, SQOR, STC2, TBX5, TERT, TET2, TH, THADA, TLCD3A, TPCN2, TRIM8, TSBP1, TTLL1, TUBA1C, VAMP8, VGLL3, VPS53, WDR11, ZBTB38, ZGPAT, ZNF652

Column: pone.0117873.s004.xlsx-Sheet1-Supplemental_Table_4_Identification_of_upstream_regulators_and_pathways_based_on_the_list_of_genes_flanking_the_prostate_cancer_risk_variants
Caption: androgen, androgen receptor (AR), lymphoid enhancer-binding factor 1 (LEF1), hedgehog (HH), and cadmium chloride (**S4 Table**)  Identification of upstream regulators and pathways based on the list of genes flanking the prostate cancer risk variants.(XLSX)  Click here for additional data file
Genes (16): AR, BMP4, CTNNB1, ESR2, ETV1, HOXB13, KDM4C, LEF1, PA2G4, PMEPA1, SMO, TCF4, TGFB1, TGFB1I1, TNK2, URI1
